Source: Rummagene, which extracts columns of genes from supplementary tables. Genes are given as human symbols even where the study used another organism, and not in the table's order.

Genes (494): PCNX1, MTFR1L, C2CD5, TYRP1, KRT222, HEPACAM2, ST8SIA6, BCL10, PRMT2IP, SPCS1, BCOR, BICRA, PUS7, ELF3, BAX, SHANK1, GNPTAB, TMCO2, P3H3, YTHDC1, KMT2A, PADI2, MKI67, UNC13C, ZNF225, CUL3, INTS13, LARP7, KRTAP19-2, SPSB2, KEAP1, EP300, PRRC2C, DIP2C, KRTAP9-8, ABCA10, WDR47, ERRFI1, PBRM1, ADAM33, MAP2K4, PHACTR4, TNRC18, OBSL1, MBNL1, AFDN, NFE2L3, MSH2, ARID4B, RNF43, RB1, ARHGAP35, MAP4K3, LARP1, NF1, TNRC6A, CFHR4, DUSP16, RIMS2, INPP4A, COPG2, PTEN, GAPVD1, WWP1, CMTR2, FAT1, KDM6A, CHD3, PRKRA, LAMA2, HMCN1, MED23, YLPM1, BRMS1, TMEM131, TEX26, GCC2, UPF3B, ATRX, ATM, NFATC4, CCDC38, EIF2AK3, ZNF319, KDM3B, UTY, LIMCH1, MBD6, TBL1XR1, DNAJC11, BAP1, GPS2, MORC4, CNOT3, GATA3, COL4A2, CERK, PSIP1, DDX3X, BTBD7, PCDH7, TACR1, FSIP2, RNF111, ABTB3, TTK, BRWD3, SLC23A2, MYO6, MAP3K4, ELOA, MARF1, NIPBL, RPL22, STAG2, ACOT4, SPATA6, MMP10, SENP3, RASA1, DNM1L, RXRB, ZNF292, RPL5, CDKN1A, ZMYM4, DENND6A, B2M, ZMYM3, SEC63, EPHA2, HNF1A, TRAF3, MCRS1, THRAP3, PIK3R1, DYRK1A, GGNBP2, HLA-A, ID3, C10orf88, HECTD1, MARCKSL1, TSPYL2, CCND3, ACVR2A, WDR33, RBM26, MAP3K1, PHF20L1, TBX3, DPY19L4, SMAD4, PAFAH1B2, SENP6, ZMAT1, LUC7L3, KLRG1, ELF1, DEPDC5, MAP4K4, PRB3, GPR174, IVNS1ABP, FOSL2, ZNF318, KMT2E, FBXL17, STIP1, STX7, PRPF40A, FIP1L1, CTNND1, VAMP1, BRCA2, PRKAR1A, AJUBA, IL32, WWC2, AFF4, ZNF608, DHX15, JAK1, SIN3A, CNTLN, SCAF8, WAC, INPPL1, MLF1, ZNF234, TAOK1, BMPR2, TFDP2, TCF12, PTCH1, ETV3, ASXL1, RAPGEF6, ATAD2, NOTCH3, PTPRK, SETD2, BRSK1, MBD1, ARID2, ERO1B, BABAM2, HNRNPD, HDAC2, HERC1, BRD7, KDM5C, LETM2, PRPF38B, COL8A2, SEC22A, MAGED1, SF1, GUSB, ABRAXAS1, RGS12, LUC7L2, CYLD, NSD1, CARMIL2, MGAT5, INPP4B, UBE2T, PRDM5, CASP8, CTH, NCOR2, BIN2, DACH1, IWS1, ZC3H18, MFRP, NDUFC2, CTDNEP1, AMOT, ARHGEF25, NOTCH1, CLCN5, MPZ, IRF2, FEZ2, USP26, DOP1A, HLA-DRB1, LDB1, COL11A1, CCDC18, GCKR, CCDC120, USP28, GNB4, LRIG3, ING1, SMARCA1, GNA13, PXK, NUP98, MAZ, FBXW7, CDKN2C, SNAPC1, SMC4, ACVR1B, EPB41L4A, KMT2C, SMAD7, RC3H2, LEMD2, CDH1, CHD8, NAA25, KBTBD4, RASAL2, NRXN2, BAZ2B, BTG3, CREBBP, TNIK, ANKRD46, STK11, WNT16, CCPG1, SUZ12, TNPO1, FOXA1, BRCC3, ZNF768, RBM10, B3GNT5, CEP290, BRCA1, IRF2BP2, IL25, ARID1B, HS6ST1, CEP128, RNF217, ZFY, SFPQ, CDC50A, API5, YBX2, CLSPN, FXR1, SBNO1, NAA15, RSRC1, AMER1, CFAP70, CIC, PAN3, CD58, BCL9, COQ9, APC, RBM15, ZNRF3, CDKN2A, NFE2, CCDC88A, APPBP2, CTCF, AMBRA1, ZMYM2, THUMPD3, VHL, TP53, DNER, CLGN, SPRED1, KMT2B, RBMX, RIMS1, SENP8, PABPC3, NCOR1, PPFIA4, CHD9, SRSF1, PHF6, BCORL1, KIRREL1, SLC35B2, BIRC6, IFNGR2, RAD21, ZFP36L2, CSMD3, TRIM59, HLA-B, MYO1B, ACIN1, INO80, MGAT2, UGT2A2, MOAP1, ARID1A, PLEKHM3, FAS, EIF3J, KANSL1, CUX1, CPEB2, FANCM, USP9X, PAWR, KBTBD7, VPS13A, CXorf58, CCBE1, ATRNL1, HERC4, HAUS8, JMJD1C, TMEM63A, ASXL2, SOX9, TMPO, TBC1D19, EXO5, LARP4B, CBFB, RNF103, AAMP, TAF3, ATF7IP, RBBP6, DAAM1, GSE1, ZNF222, MXRA8, ADAMTS19, EML5, TP53BP1, PKD2, CSNK2A1, TET2, SRSF11, PSCA, SESTD1, MCM7, ARHGAP5, RERE, SMURF2, PEX2, ATG5, SIK3, SLC4A4, IRF6, UBR5, MYBL1, ADNP, NPM1, KHDC4, CHD2, PLEKHA6, MGA, ATR, CDKN1B, DNMT3A, CYBRD1, TGFBR2, NF2, IDH2, SMARCA4, CR1, RPL18, NOTCH2, PPM1D, ZNF750, ZFHX3, PPP3CC, MEN1, STAR, CEBPA, RUNX1, PNISR, SOX21, NEUROD6, CACUL1, PLCL1, TOP2B, KMT2D, CDK12, SMARCB1, TRIP12, ZBTB18, LMBRD2, WBP1, RUFY2, TNRC6B, MEDAG, TAF15, ANO3, ITSN1, ZNF146, TFAM, RBM46, HGF, MLH1, GGCT, FREY1, ZC3H13, SCRN3, GIGYF2, SPAG11A, CCAR1, NIT1, TEX11, OCIAD2, ZFP36L1, NEK9, ARPP21, SPRED2, SPEN, FUBP1, ARID5B, SMAD2, AOAH, TCF7L2, WT1, TBC1D10C, SNRPN, CSDE1, AXIN1, CDC27, MKRN1, TCF4, KCNT2
Column: pnas.2120540119.sd02.xlsx-Sheet1-Unnamed_0; pnas.2120540119.sd01.xlsx-PDL1hi_mageck2_gene_summary-Unnamed_0

Paper: PMC8851563
